Paper: PMC2637934
Source: Rummagene, which extracts columns of genes from supplementary tables. Genes are given as human symbols even where the study used another organism, and not in the table's order.

Column: v1.xml-TABLE_I-Gene_Symbol
Genes (8): ISG15, MX1, IFI30, IFIT3, IFI6, IFI27, IFITM1, IFIT1

Column: v1.xml-TABLE_II-Gene_Symbol
Genes (13): TNFSF13, STAT1, RAD51D, CXCL10, IL1A, C6orf15, MAP3K12, IL22RA1, BEX1, KL, IGFBP3, DMC1, PPM1F

Column: v1.xml-TABLE_III-Gene_Symbol
Genes (6): OAS1, A4GALT, OAS2, CYP1B1, CYP1A1, PIGZ
